Paper: PMC10858011
Source: Rummagene, which extracts columns of genes from supplementary tables. Genes are given as human symbols even where the study used another organism, and not in the table's order.

Column: 12687_2023_Article_674.nxml-Table_4-Common_genes_per_disorder
Genes (8): BRAF, CHD7, NF1, NIPBL, PTPN11, RAF1, SOS1, TCOF1
